Paper: PMC9499856
Source: Rummagene, which extracts columns of genes from supplementary tables. Genes are given as human symbols even where the study used another organism, and not in the table's order.

Column: 41591_2022_1916_MOESM3_ESM.xlsx-Supp_T6-Supp_Table_6; 41591_2022_1916_MOESM3_ESM.xlsx-Supp_T7-Supp_Table_7; 41591_2022_1916_MOESM3_ESM.xlsx-Supp_Table_8-Supp_Table_8
Caption: Large Supplementary Tables
Genes (721): A2M, ABCB1, ABL1, ADA, AICDA, AIRE, AKT3, ALCAM, AMBP, ANP32B, ANXA1, APOE, APP, ARG1, ARG2, ATF1, ATF2, ATG10, ATG12, ATG16L1, ATG5, ATG7, ATM, BAGE, BATF, BAX, BCL10, BCL2, BCL2L1, BCL6, BID, BIRC5, BLK, BLNK, BMI1, BST1, BST2, BTK, BTLA, C1QA, C1QB, C1QBP, C1R, C1S, C2, C3, C3AR1, C4B, C4BPA, C5, C6, C7, C8A, C8B, C8G, C9, CAMP, CARD11, CARD9, CASP1, CASP10, CASP3, CASP8, CCL1, CCL11, CCL13, CCL14, CCL15, CCL16, CCL17, CCL18, CCL19, CCL2, CCL20, CCL21, CCL22, CCL23, CCL24, CCL25, CCL26, CCL27, CCL3, CCL3L1, CCL4, CCL5, CCL7, CCL8, CCND3, CCR1, CCR2, CCR3, CCR4, CCR5, CCR6, CCR7, CCR9, CCRL2, CD14, CD160, CD163, CD164, CD180, CD19, CD1A, CD1B, CD1C, CD1D, CD1E, CD2, CD200, CD207, CD209, CD22, CD24, CD244, CD247, CD27, CD274, CD276, CD28, CD33, CD34, CD36, CD37, CD38, CD3D, CD3E, CD3G, CD4, CD40, CD40LG, CD44, CD46, CD47, CD48, CD5, CD53, CD55, CD58, CD59, CD6, CD63, CD68, CD69, CD7, CD70, CD74, CD79A, CD79B, CD80, CD81, CD83, CD84, CD86, CD8A, CD8B, CD9, CD96, CD99, CDH1, CDH5, CDK1, CDKN1A, CEACAM1, CEACAM6, CEACAM8, CEBPB, CFB, CFD, CFI, CFP, CHIT1, CHUK, CKLF, CLEC4A, CLEC4C, CLEC5A, CLEC6A, CLEC7A, CLU, CMKLR1, COL3A1, COLEC12, CR1, CR2, CREB1, CREB5, CREBBP, CRP, CSF1, CSF1R, CSF2, CSF2RB, CSF3, CSF3R, CT45A1, CTAGE1, CTCFL, CTLA4, CTSG, CTSH, CTSL, CTSS, CTSW, CX3CL1, CX3CR1, CXCL1, CXCL10, CXCL11, CXCL12, CXCL13, CXCL14, CXCL16, CXCL2, CXCL3, CXCL5, CXCL6, CXCL8, CXCL9, CXCR1, CXCR2, CXCR3, CXCR4, CXCR5, CXCR6, CYBB, CYFIP2, CYLD, DDX43, DEFB1, DMBT1, DOCK9, DPP4, DUSP4, DUSP6, EBI3, ECSIT, EGR1, EGR2, ELANE, ELK1, ENG, ENTPD1, EOMES, EP300, EPCAM, ETS1, EWSR1, F12, F13A1, F2RL1, FADD, FAS, FCER1A, FCER1G, FCER2, FCGR1A, FCGR2A, FCGR2B, FCGR3A, FEZ1, FLT3, FLT3LG, FN1, FOS, FOXJ1, FOXP3, FPR2, FUT5, FUT7, FYN, GAGE1, GATA3, GNLY, GPI, GTF3C1, GZMA, GZMB, GZMH, GZMK, GZMM, HAMP, HAVCR2, HCK, HLA-A, HLA-B, HLA-C, HLA-DMA, HLA-DMB, HLA-DOB, HLA-DPA1, HLA-DPB1, HLA-DQA1, HLA-DQB1, HLA-DRA, HLA-DRB3, HLA-DRB4, HLA-E, HLA-G, HMGB1, HRAS, HSD11B1, ICAM1, ICAM2, ICAM3, ICAM4, ICOS, ICOSLG, IDO1, IFI16, IFI27, IFI35, IFIH1, IFIT1, IFIT2, IFITM1, IFITM2, IFNA1, IFNA17, IFNA2, IFNA7, IFNA8, IFNAR1, IFNAR2, IFNB1, IFNG, IFNGR1, IFNL1, IFNL2, IGF1R, IGF2R, IGLL1, IHH, IKBKB, IKBKE, IKBKG, IL10, IL10RA, IL11, IL11RA, IL12A, IL12B, IL12RB1, IL12RB2, IL13, IL13RA1, IL13RA2, IL15, IL15RA, IL16, IL17F, IL17RA, IL17RB, IL18, IL18R1, IL18RAP, IL19, IL1A, IL1B, IL1R1, IL1R2, IL1RAP, IL1RAPL2, IL1RN, IL2, IL21, IL21R, IL22, IL22RA1, IL22RA2, IL23A, IL23R, IL24, IL25, IL26, IL27, IL2RA, IL2RB, IL2RG, IL3, IL32, IL33R, IL34, IL36R, IL3RA, IL4, IL4R, IL5, IL5RA, IL6, IL6R, IL6ST, IL7, IL7R, IL9, ILF3, INPP5D, IRAK1, IRAK2, IRAK4, IRF1, IRF2, IRF3, IRF4, IRF5, IRF7, IRF8, IRGM, ISG15, ISG20, ITCH, ITGA1, ITGA2, ITGA2B, ITGA4, ITGA5, ITGA6, ITGAE, ITGAL, ITGAM, ITGAX, ITGB1, ITGB2, ITGB3, ITGB4, ITK, JAK1, JAK2, JAK3, JAM3, JAML, KIR3DL1, KIR3DL2, KIR3DL3, KIT, KLRB1, KLRC1, KLRC2, KLRD1, KLRF1, KLRG1, KLRK1, LAG3, LAIR2, LAMP1, LAMP2, LAMP3, LBP, LCK, LCN2, LCP1, LGALS3, LIF, LILRA1, LILRA4, LILRA5, LILRB1, LILRB2, LILRB3, LRP1, LTA, LTB, LTBR, LTF, LTK, LY86, LY9, LY96, LYN, MAF, MAGEA1, MAGEA12, MAGEA3, MAGEA4, MAGEB2, MAGEC1, MAGEC2, MAP2K1, MAP2K2, MAP2K4, MAP3K1, MAP3K5, MAP3K7, MAP4K2, MAPK1, MAPK11, MAPK14, MAPK3, MAPK8, MAPKAPK2, MARCO, MASP1, MASP2, MAVS, MCAM, MEF2C, MEFV, MERTK, MFGE8, MICA, MICB, MIF, MME, MNX1, MPPED1, MR1, MRC1, MS4A1, MS4A2, MSR1, MST1R, MUC1, MX1, MYD88, NCAM1, NCF4, NCR1, NEFL, NFATC1, NFATC2, NFATC3, NFATC4, NFKB1, NFKB2, NFKBIA, NLRC5, NLRP3, NOD1, NOD2, NOS2, NOTCH1, NRP1, NT5E, NUP107, OAS3, OSM, PAX5, PBK, PDCD1, PDCD1LG2, PDGFC, PDGFRB, PECAM1, PF4, PIK3CD, PIK3CG, PIN1, PLA2G1B, PLA2G6, PLAU, PLAUR, PMCH, PNMA1, POLR1G, POU2AF1, POU2F2, PPARG, PPBP, PRAME, PRF1, PRG2, PRKCD, PRKCE, PRM1, PROM1, PSEN1, PSEN2, PSMB10, PSMB7, PSMB8, PSMB9, PSMD7, PTGDR2, PTGS2, PTPRC, PVR, PYCARD, RAG1, REL, RELA, RELB, REN, REPS1, RIGI, RIPK2, ROPN1, RORA, RORC, RPS6, RRAD, RUNX1, RUNX3, S100A12, S100A7, S100A8, S100B, SAA1, SBNO2, SELE, SELL, SELPLG, SEMG1, SERPINB2, SERPING1, SH2B2, SH2D1A, SH2D1B, SIGIRR, SIGLEC1, SLAMF1, SLAMF6, SLAMF7, SLC11A1, SMAD2, SMAD3, SMPD3, SOCS1, SPA17, SPACA3, SPANXB1, SPINK5, SPN, SPO11, SPP1, SSX1, SSX4, ST6GAL1, STAT1, STAT2, STAT3, STAT4, STAT5B, STAT6, SYCP1, SYK, SYT17, TAB1, TAL1, TANK, TAP1, TAP2, TAPBP, TARP, TBK1, TBX21, TCF7, TFE3, TFEB, TFRC, TGFB1, TGFB2, THBD, THBS1, THY1, TICAM1, TICAM2, TIGIT, TIRAP, TLR1, TLR10, TLR2, TLR3, TLR4, TLR5, TLR6, TLR7, TLR8, TLR9, TMEFF2, TNF, TNFAIP3, TNFRSF10B, TNFRSF10C, TNFRSF11A, TNFRSF11B, TNFRSF12A, TNFRSF13B, TNFRSF13C, TNFRSF14, TNFRSF17, TNFRSF18, TNFRSF1A, TNFRSF1B, TNFRSF4, TNFRSF8, TNFRSF9, TNFSF10, TNFSF11, TNFSF12, TNFSF13, TNFSF13B, TNFSF14, TNFSF15, TNFSF18, TNFSF4, TNFSF8, TOLLIP, TP53, TPSAB1, TPTE, TRAF2, TRAF3, TRAF6, TREM1, TREM2, TSLP, TTK, TXK, TXNIP, TYK2, UBC, ULBP2, USP9Y, VCAM1, VEGFA, VEGFC, XCL2, XCR1, YTHDF2, ZAP70, ZNF205

Column: 41591_2022_1916_MOESM3_ESM.xlsx-supp_T10-Supp_Table_10
Caption: Large Supplementary Tables
Genes (29): CCL19, CCL21, CCL22, CCL3L1, CCL4, CCL5, CCR2, CCR4, CCR5, CSF1, CXCL10, CXCL13, CXCL14, CXCL9, CXCR3, CXCR6, IL10, IL15, IL17RA, IL18, IL1R1, IL1R2, IL21, IL6ST, IL7, IL7R, LTB, STAT1, STAT4

Column: 41591_2022_1916_MOESM3_ESM.xlsx-Supp_T12-Supp_Table_12
Caption: Large Supplementary Tables
Genes (186): BCL2, BLK, BLNK, BTK, C1QB, C1S, C3AR1, C9, CASP1, CASP8, CCL14, CCL19, CCL20, CCL21, CCL23, CCL3L1, CCL4, CCL5, CCR1, CCR2, CCR5, CCR7, CD14, CD19, CD1D, CD209, CD22, CD28, CD3D, CD3E, CD3G, CD4, CD68, CD79A, CD79B, CD81, CD8B, CD99, CDH5, CEACAM6, CEACAM8, CFI, CHUK, CLEC6A, COL3A1, CT45A1, CTAGE1, CTLA4, CXCL10, CXCL11, CXCL12, CXCL13, CXCL14, CXCL16, CXCL9, CXCR1, CXCR4, CXCR6, DMBT1, EPCAM, F2RL1, FADD, FCER1A, FCER1G, FCGR1A, FCGR2B, FEZ1, FOS, FOXJ1, FPR2, FYN, GAGE1, HLA-B, HLA-DMB, HLA-DQA1, HLA-DQB1, HLA-DRB4, HLA-E, HLA-G, HMGB1, ICAM1, ICAM2, ICAM3, ICAM4, ICOSLG, IDO1, IFI16, IFI27, IFI35, IFIH1, IFIT1, IFIT2, IFITM1, IFITM2, IFNA1, IFNA17, IFNA2, IFNA7, IFNA8, IFNAR1, IFNAR2, IFNB1, IFNG, IFNGR1, IFNL1, IFNL2, IGLL1, IL12A, INPP5D, IRF7, ITGA5, ITGA6, ITGAX, ITGB3, JAK2, JAK3, JAML, KIR3DL2, KLRB1, KLRD1, LAMP1, LAMP3, LCK, LGALS3, LILRB3, LTK, LY86, LY96, MAGEA1, MAGEA12, MAGEA3, MAGEA4, MAGEB2, MAGEC1, MAGEC2, MAPK14, MAPK3, MAPK8, MICA, MICB, MIF, MME, MYD88, NCR1, NFATC1, NFATC2, NFKB1, NFKBIA, NLRC5, NOD1, NOD2, PAX5, PDCD1, PDCD1LG2, PECAM1, PF4, PIK3CD, PIN1, PLAUR, POU2AF1, PRAME, PSMB10, PSMB8, PSMB9, REL, RELA, RIGI, SELL, SERPING1, SLC11A1, SOCS1, STAT1, STAT5B, SYK, TANK, TAP2, TBK1, TLR2, TLR3, TLR4, TLR8, TLR9, TNFRSF14, TREM1, TSLP, VCAM1

Column: 41591_2022_1916_MOESM3_ESM.xlsx-Supp_T12-Unnamed_4
Caption: Large Supplementary Tables
Genes (138): ARG1, BATF, BCL2L1, BLK, BLNK, BST2, BTLA, C1QA, C3, C5, CCL13, CCL15, CCL18, CCL2, CCL22, CCR2, CCR3, CCR4, CCR6, CD1B, CD1C, CD1D, CD1E, CD2, CD207, CD22, CD274, CD3G, CD4, CD40LG, CD44, CD47, CD55, CD58, CD59, CD74, CD80, CD81, CD86, CD8A, CEACAM1, CHUK, CLEC4C, CR1, CREBBP, CRP, CSF1, CTCFL, CX3CL1, CXCL1, CXCL2, CXCR3, CXCR5, DDX43, FAS, FCGR2A, FOS, FOXJ1, FYN, GNLY, HLA-A, HLA-B, HLA-C, HLA-DMA, HLA-DMB, HLA-DPA1, HLA-DPB1, HLA-DQA1, HLA-DQB1, HLA-DRA, HLA-DRB3, HLA-DRB4, HLA-E, HLA-G, IFITM1, IGF2R, IL17F, IL1A, IL1B, IL1RN, IL2, IL5, INPP5D, IRF1, IRGM, ITGAM, KIR3DL1, KLRC1, KLRF1, KLRG1, LAG3, LCK, LCN2, LILRB1, LILRB3, LTBR, LTF, MAF, MAP4K2, MAPK11, MAPK3, MASP1, MUC1, NFATC1, NFKB1, NFKB2, NFKBIA, NLRP3, PAX5, PLAU, POU2AF1, PSEN1, PSMB10, PSMB8, PSMB9, PVR, REL, RELA, RELB, RIGI, S100A12, S100A8, S100B, SELL, SH2D1A, SH2D1B, SIGIRR, SLAMF6, SLAMF7, STAT3, STAT6, TAP1, TAPBP, TLR4, TLR5, TLR7, TRAF6, ZAP70

Column: 41591_2022_1916_MOESM3_ESM.xlsx-Supp_T12-Unnamed_7
Caption: Large Supplementary Tables
Genes (30): ATM, BAX, BCL2, BCL2L1, BID, CASP3, CASP8, CD14, CHUK, FADD, FAS, FOS, GZMB, HMGB1, LY96, MAP3K7, MAPK3, MAPK8, NFKB1, NFKBIA, PIK3CD, PRF1, PSMB10, PSMB8, PSMB9, RELA, TLR4, TNF, TNFSF10, TP53

Column: 41591_2022_1916_MOESM3_ESM.xlsx-supp_T13-Antibody
Caption: Large Supplementary Tables
Genes (9): CD14, CD68, CD8A, EZH2, FUT4, LAG3, OLR1, S100A9, TOX
